Paper: PMC9732546
Gene lists read by software from the paper's tables and supplementary files (Rummagene). Names were converted to human gene symbols, whatever the organism studied; row order is not kept.

Column: DataSheet_1.xlsx-318_genes-318_genes_adjusted_p-value_0_05; DataSheet_1.xlsx-318_genes-Unnamed_2; DataSheet_1.xlsx-318_genes-Unnamed_3; DataSheet_1.xlsx-318_genes-Unnamed_4
Caption: modification of gene expression in the responding CD3 PDX model (n = 318 genes, **Supplementary Table S1**)  Differential supervised analysis of the gene expression, comparing control tumors and tumors treated with palbociclib for the responding CD3 PDX model  Click here for additional data file
Genes (278): ACIN1 ADCK2 AHNAK2 AIF1L AKAP12 AKAP19 AKAP8L AMER1 ANGPTL4 ANKRD17 AP2S1 ARGLU1 ARHGEF40 ARMH4 ASF1B ATN1 ATP8B1 ATRX AURKB BAG3 BICC1 BIRC5 BMP1 BUD31 C12orf75 C6orf62 CABIN1 CCDC25 CCNB1 CCNF CCNI CD109 CD248 CD70 CDC6 CDCA3 CDH1 CDK1 CDKN2D CENPE CENPF CEP55 CHD3 CHD6 CILK1 CKAP2 CLEC18A CLIC1 CLSPN CNOT12 CNTNAP2 COL11A2 COL9A3 CPE CPLX2 CPNE8 CTSL CXCL14 CYC1 DDIT4L DDR1 DLGAP5 DNAJB6 DNM1 DONSON DRD5 DSN1 DTL DTX1 DTX4 E2F1 EGLN3 EID2 EIF4G1 ENAH EPB41L2 EPM2AIP1 EPYC ERH ESYT2 FADS2 FAM110A FANCI FAT4 FBN1 FBN2 FBN3 FEN1 FGL2 FIGNL1 FOSL2 FOXM1 FTSJ3 FYN GBE1 GDF11 GPER1 GPRC5B GTF3C1 H1-10 H2AZ1 H2AZ2 H2BC5 H4C3 HAUS3 HELLS HEPH HIF1A HJURP HSD17B8 HTRA1 ID4 IGSF9 IMMT INIP IRS2 ITGA1 JMJD1C KIF11 KIF14 KIF4A KIFAP3 KIFC1 KMT2B KNL1 KNOP1 KPNA1 KRT13 L3MBTL3 LDLR LMO2 LONRF3 LRRK1 LUC7L MAP1B MARK3 MBNL2 MCM10 MCM4 MEF2C METAP2 MFAP1 MKI67 MLLT10 MT2A MVP MYBL2 MYH10 MYH9 MYO10 MYO6 MZT2B NAV1 NCAPG NCKAP5L NDRG4 NDUFS2 NEK9 NEURL1B NEXN NMB NMU NNT NR1D1 NR2F2 NRIP3 NRP1 NUCLEOLIN NUPR1 NUSAP1 P3H2 P3H3 PABPC4 PAX2 PBRM1 PCLAF PDAP1 PDZRN3 PHF14 PHF19 PHF23 PIF1 PLEKHG4 PLEKHN1 PLP2 PMEPA1 POFUT4 PPP1R1B PPP2R5C PRDM15 PROSER2 PRR11 PRRT2 PRSS23 PSMB1 PSMC3IP PTCH1 PTMS PTN PTTG1 RAB11FIP4 RAB22A RAD51AP1 RALBP1 RGL1 RHOJ RNF128 RORA RPS16 RPS6KA2 RRBP1 RRM2 RUBCN RUNX1T1 RYR2 S100A6 S100B SAA1 SAPCD2 SEC61G SEMA3F SFRP5 SH3PXD2A SHCBP1 SIPA1L1 SLC2A1 SLC4A4 SLC7A5 SLFN5 SLU7 SMC1A SMIM14 SOX4 SPAG9 SPC24 SRI STMN1 SVEP1 TACC3 TAS2R4 TBKBP1 TCF12 TCF4 TEAD1 TENM2 TEP1 TGFB1I1 THAP5 THRA TIAM1 TK1 TKT TMEM130 TMEM63A TNFSF15 TOP2A TPD52L2 TPM1 TPX2 TRA2B TRIM32 TTBK1 TUBA1B TUBA1C TUBB TUBB4B TUBB6 TULP3 UBE2C UBE2S UPF3A UTRN VIM WDR26 WDR70 ZEB2 ZNF395 ZNF587

Column: DataSheet_2.xlsx-12_genes-12_genes_with_adjusted_p-value_0_05; DataSheet_2.xlsx-12_genes-Unnamed_1
Caption: Table S1  compared to the non-responding CD7 PDX model (n = 12 genes; **Supplementary Table S2**)  Differential supervised analysis of the gene expression, comparing control tumors and tumors treated with palbociclib for the non-responding CD7 PDX model  Click here for additional data file
Genes (11): CCDC88A E2F1 FAM111B HELLS MYBL2 PCLAF PLEK PPFIA4 PPP1R16B RAD54L ZNF367

Column: DataSheet_3.xlsx-1000_gènes-Top_1000_genes_in_which_we_observed_a_significant_gene_expression_variation_in_both_the_models_adjusted_p-value
Caption: CD7 PDX tumors in order to find predictive biomarkers of intrinsic palbociclib resistance ( **Supplementary Table S3**)  Differential supervised analysis of the gene expression of control CD3 PDX tumors and control CD7 PDX tumors control PDX tumors  Click here for additional data file
Genes (872): AACS ABCA2 ABHD1 ABI3BP ABTB3 ACAN ACAT2 ACO1 ADAMTS13 ADAMTS16 ADGRA2 ADGRD1 AGPAT1 AGRN AHNAK AHNAK2 AIF1L AK1 AKAP12 AKAP8L ALCAM ALDH1A3 ALPK3 ALX4 ANGPTL4 ANK3 ANXA5 APBA2 APBB1IP APOD ARHGAP18 ARHGAP40 ARHGAP45 ARHGEF10 ARL17B ARL4D ARMC10 ARPC1B ARPC3 ARRDC4 ARSD ARSG ARSJ ARSL ASPH ASRGL1 ASTN1 ATAD3C ATF5 ATL3 ATN1 ATP5F1B ATP5F1D ATP5MC3 ATP6V1B2 ATP8A2 ATPAF2 AVPR1B B3GNT3 B4GALNT1 BAX BAZ2A BCAT1 BCL7C BICRAL BLVRB BNIP3L BRD2 BRD9 BRIX1 BRSK1 BSG BST1 BST2 C1QTNF3 C1R C1S C1orf116 C4orf36 C5AR2 C6orf89 C8orf48 CA3 CACFD1 CACNG6 CACNG8 CACYBP CADPS2 CAMK1D CAP2 CAPG CARM1 CAV2 CBR4 CCDC136 CCDC142 CCDC69 CCDC9B CCND3 CCNF CCNL2 CD44 CD63 CD68 CD70 CD9 CDC50A CDCA7L CDH1 CDK5RAP2 CELF5 CENPS CEP104 CEP295 CFB CFLAR CGREF1 CHD6 CHRM2 CHST12 CHSY1 CIMIP2C CITED4 CKB CLDN19 CLEC11A CLIC2 CLIP4 CLN8 CLU CMIP CMTM7 CMYA5 CNOT7 CNTNAP2 COBL COL11A1 COL11A2 COL12A1 COL17A1 COL27A1 COL5A2 COL6A1 COL7A1 COL8A1 COL9A1 COPS7A COQ4 COQ8B CORO2A COX17 COX6C COX7A2 COX7C COXFA4L3 CPVL CREB3L4 CRLF1 CRYBB2 CSPG4 CSTB CTDSPL CTNNAL1 CTSL CTTN CTU1 CUTA CXCL14 CYP1B1 CYP27C1 CYSTM1 DAPP1 DCBLD1 DCLK2 DCTN5 DDR1 DDRGK1 DDX3Y DHCR24 DHCR7 DHRS1 DHRS2 DHRS3 DISP1 DKK3 DLL3 DMKN DNAH9 DNMT1 DOC2B DOCK5 DPF1 DPP6 DPP7 DRC11 DSC2 DSC3 DSP DST DTNBP1 DTWD1 DTX1 DUOX1 DUOXA1 DUSP26 DYNC2I1 DYNLT1 DYNLT5 ECRG4 EEF2 EFNB2 EHD2 EHD3 EI24 EID2B EIF1AY EIF3G EIF4G2 ELF3 EMID1 EMILIN3 EML2 ENO1 ENPP1 ENPP2 ENPP4 EPCAM EPDR1 EPHB1 EPS8L1 EPYC ESYT2 EVL EXOC1 EXOSC2 EZR FAAP100 FAAP20 FABP5 FAM133A FAM135B FAM20C FAM241A FAP FBL FBN1 FBXO17 FBXO2 FBXO25 FBXO9 FBXW7 FFAR2 FGD3 FGD4 FGFR1 FGFR3 FHIT FKBP10 FLRT3 FN1 FOLR1 FOXC1 FRK FRMD8 FSTL3 GABARAPL2 GABRA1 GABRA2 GABRE GAK GAREM2 GAS1 GATA3 GCDH GDE1 GGTA1 GIPC2 GIPR GJC2 GLIPR1 GMCL1 GNB3 GOLGA8A GOLM1 GPAT4 GPNMB GPR107 GPRIN3 GPSM1 GREM2 GRIN2C GSTO2 GTF2F1 GTF3C4 GTF3C5 GUK1 GYG2 H2AJ HAGHL HDDC2 HECA HERC2 HLA-A HLA-B HLA-C HLA-DQB1 HLA-DRB1 HLA-E HLA-F HOMER2 HOXB5 HPCAL4 HPGD HS3ST3A1 HSF1 HSF2 HSPA1A HSPA1B HSPA4L HSPB1 HSPE1 IARS1 IER3 IGF2BP1 IGFBP5 IGSF9 IL15 IL16 IL17RA IL2RG IL5RA ING5 INIP INSIG1 INTS11 ITPRIPL2 JAK3 JMJD7-PLA2G4B JPH1 JUNB JUP KCNMB4 KCNN4 KCTD7 KDM5A KDM5D KIAA1549 KIFC3 KLC4 KLHL8 KMT2B KRT13 KRT15 LAMC2 LAPTM5 LARP7 LCP1 LDHB LDLR LDLRAD3 LDOC1 LGALS3 LGALS9 LGR5 LIMK2 LMNA LMO3 LOXL2 LPCAT1 LPL LRCH3 LRP11 LRRC17 LRRC3 LRRC4B LRRC8B LRRC8C LRRIQ1 LRRK1 LRRN2 LRRN4CL LSG1 LTB4R LTK LY6D MACC1 MAGEA4 MAK MAML2 MANBA MAOB MAP1B MAP2 MAP3K2 MAP3K4 MAP4K4 MAP7D2 MATCAP1 MAVS MBP MCEMP1 MCF2L MDFIC MED29 MELTF MET METTL14 MFHAS1 MFSD12 MGST3 MIA MICAL3 MISP MLLT11 MLXIPL MMP19 MNX1 MOK MOV10 MOXD1 MPC1 MR1 MRC2 MRPL4 MSRB3 MSX2 MT1E MT1G MTA3 MTCH1 MUC20 MX1 MX2 MXI1 MXRA8 MYBL2 MYH14 MYO10 MYO9B MYOM1 NAAA NAB1 NACAD NAGK NAPB NAPRT NASP NCAM1 NCAPG2 NCBP2 NCKAP5 NCR3LG1 NDRG3 NDRG4 NDUFA1 NDUFAB1 NDUFB2 NDUFS2 NDUFS3 NEB NFATC4 NFIX NFKBIA NIBAN1 NKAPL NLGN4X NLGN4Y NMB NMT2 NOC2L NOL7 NOMO1 NOS1AP NPAS2 NRCAM NRIP3 NRN1 NSMCE1 NSMF NT5E NTAN1 NTRK2 NUCB1 NUDT4 NUDT6 NUP214 OCIAD1 OGT OLFM2 OPA3 OSTM1 P3H3 PABPC4 PALLD PANK2 PAPLN PARN PARVG PCDHA12 PCDHA9 PCMT1 PCSK2 PCSK5 PDCD6 PDLIM1 PDXDC1 PDXK PDZD2 PEBP1 PEG10 PHF19 PHGDH PHLDA2 PIEZO2 PIF1 PIGM PINLYP PKP1 PKP2 PKP3 PLA2G5 PLAC8 PLAC9 PLAUR PLBD1 PLCD3 PLEKHA4 PLEKHB1 PLEKHG2 PLEKHH2 PMP2 PNMA6A PODXL POLE3 POLR1C POLR2E POPDC1 POU3F3 PPIA PPIL1 PPP1R11 PPP1R14C PPP1R18 PPP1R3B PPP2R2B PRAME PRDM13 PRDX1 PRELID1 PRELP PRKCSH PRKCZ PRKX PRLR PRNP PROC PROSER2 PROX1 PRPF4 PRPH PRR13 PRR5L PRX PRXL2A PSIP1 PSMA1 PSMB8 PSMD8 PTH1R PTH2R PTK2 PTMS PTN PTPRB PTPRD PXDC1 PYCR1 PYCR2 PYM1 QTRT1 RAB11FIP4 RAB3B RAB5B RABL6 RAD1 RAET1E RAI14 RAMP1 RAPGEF4 RAPGEF5 RARRES2 REEP2 REX1BD RFLNB RGN RGS11 RGS16 RGS3 RHOBTB3 RIPK4 RIPPLY3 RNASE1 RNASET2 RNF157 RNF215 RNF43 RNF5 RNFT2 ROBO1 RORC RPL12 RPL13A RPL34 RPL35 RPL35A RPL36 RPL37 RPS12 RPS13 RPS3 RRAD RRAS RRN3 RSPH3 RSRP1 RTL10 RUFY3 RUNX1 RXRA RYR2 S100A4 S100A6 S100B S100P S100Z SAGE1 SALL3 SAMD3 SAMD4B SAMD5 SAPCD2 SAV1 SCAI SCARB2 SCCPDH SCD SCEL SCG5 SCIN SCN2A SCRN1 SCUBE1 SEC24D SEC31A SELENOM SELENOW SEMA3C SEMA6C SENP5 SEPTIN11 SEPTIN5 SEPTIN6 SERPINB1 SERPINE1 SEZ6L2 SFI1 SFN SFRP1 SGCD SH3GLB2 SH3PXD2A SHISA2 SIM2 SIRAL1 SLC12A4 SLC22A23 SLC25A5 SLC26A2 SLC27A1 SLC29A1 SLC2A3 SLC2A5 SLC31A1 SLC35A2 SLC35E3 SLC37A2 SLC43A2 SLC49A3 SLC7A11 SLC7A5 SLX9 SMARCD3 SMC1B SMIM10L2A SMIM13 SMIM29 SMO SMOC2 SNAPC4 SNCAIP SNORC SNRNP70 SNRPC SNX3 SORBS2 SORCS3 SOX12 SOX8 SOX9 SPARCL1 SPEF2 SPEG SPINK5 SPNS1 SPOCK2 SPON2 SPOUT1 SPPL2B SRSF1 SSBP4 SSU72 ST6GAL2 ST6GALNAC4 STK11 STK31 STK32B STOM STX17 STX7 STXBP2 SUGP2 SULF2 SULT1A1 SULT1A2 SUPT5H SURF6 SYCP2 SYNGR2 SYNJ2 SYT1 SYTL4 TAP1 TAP2 TARS1 TBC1D10B TBC1D13 TBC1D15 TBCC TBL1X TCF3 TCF7L1 TCP1 TENM3 TF TFPI2 TGFA THBS2 TIMP2 TKT TLE2 TMC6 TMCC2 TMED1 TMEM125 TMEM130 TMEM163 TMEM165 TMEM167A TMEM18 TMEM200A TMEM208 TMEM245 TMEM35A TMEM63B TMEM98 TMEM9B TMPRSS3 TMX4 TNC TNFRSF10B TNFRSF11B TNFRSF21 TNFRSF9 TNFSF10 TNFSF15 TNNT1 TOR4A TP63 TRAF1 TRAM2 TRAPPC11 TRAPPC5 TRDN TRIM35 TRIM38 TRIM58 TRO TSC22D3 TSPAN1 TSPO TTC9 TUBA1A TUBA4A TUBB2A TUSC1 TUT7 TVP23C UBA6 UBE2L6 UBFD1 UBXN2A UGCG UNC13C UNC80 UQCR11 UQCRB UQCRC2 USF1 USP12 USP9Y UTRN UTY VAMP2 VAT1 VAV2 VIPR2 VNN2 VPS16 VTA1 VWCE WBP2 WDR36 WDR86 WFDC1 WFDC2 WNK2 WTIP WWP2 XDH YY1AP1 ZBTB44 ZBTB45 ZBTB7A ZC3H7A ZCCHC7 ZDHHC14 ZDHHC7 ZFYVE21 ZFYVE28 ZNF121 ZNF205 ZNF358 ZNF395 ZNF417 ZNF428 ZNF43 ZNF451 ZNF469 ZNF512 ZNF527 ZNF544 ZNF557 ZNF587 ZNF618 ZNF677 ZNF714 ZNF773 ZNF793 ZNF808 ZNF827 ZNF91 ZSCAN18

Column: DataSheet_3.xlsx-1000_gènes-Unnamed_2
Genes (875): AACS ABCA2 ABHD1 ABI3BP ABTB3 ACAN ACAT2 ACO1 ADAMTS13 ADAMTS16 ADGRA2 ADGRD1 AGPAT1 AGRN AHNAK AHNAK2 AIF1L AK1 AKAP12 AKAP8L ALCAM ALDH1A3 ALPK3 ALX4 ANGPTL4 ANK3 ANXA5 APBA2 APBB1IP APOD ARHGAP18 ARHGAP40 ARHGAP45 ARHGEF10 ARL17B ARL4D ARMC10 ARPC1B ARPC3 ARRDC4 ARSD ARSG ARSJ ARSL ASPH ASRGL1 ASTN1 ATAD3C ATF5 ATL3 ATN1 ATP5F1B ATP5F1D ATP5MC3 ATP6V1B2 ATP8A2 ATPAF2 AVPR1B B3GNT3 B4GALNT1 BAX BAZ2A BCAT1 BCL7C BICRAL BLVRB BNIP3L BRD2 BRD9 BRIX1 BRSK1 BSG BST1 BST2 C1QTNF3 C1R C1S C1orf116 C4orf36 C5AR2 C6orf89 C8orf48 CA3 CACFD1 CACNG6 CACNG8 CACYBP CADPS2 CAMK1D CAP2 CAPG CARM1 CAV2 CBR4 CCDC136 CCDC142 CCDC69 CCDC9B CCND3 CCNF CCNL2 CD44 CD63 CD68 CD70 CD9 CDC50A CDCA7L CDH1 CDK5RAP2 CELF5 CENPS CEP104 CEP295 CFB CFLAR CGREF1 CHD6 CHRM2 CHST12 CHSY1 CIMIP2C CITED4 CKB CLDN19 CLEC11A CLIC2 CLIP4 CLN8 CLU CMIP CMTM7 CMYA5 CNOT7 CNTNAP2 COBL COL11A1 COL11A2 COL12A1 COL17A1 COL27A1 COL5A2 COL6A1 COL7A1 COL8A1 COL9A1 COPS7A COQ4 COQ8B CORO2A COX17 COX6C COX7A2 COX7C COXFA4L3 CPVL CREB3L4 CRLF1 CRYBB2 CSPG4 CSTB CTDSPL CTNNAL1 CTSL CTTN CTU1 CUTA CXCL14 CYP1B1 CYP27C1 CYSTM1 DAPP1 DCBLD1 DCLK2 DCTN5 DDR1 DDRGK1 DDX3Y DHCR24 DHCR7 DHRS1 DHRS2 DHRS3 DISP1 DKK3 DLL3 DMKN DNAH9 DNMT1 DOC2B DOCK5 DPF1 DPP6 DPP7 DRC11 DSC2 DSC3 DSP DST DTNBP1 DTWD1 DTX1 DUOX1 DUOXA1 DUSP26 DYNC2I1 DYNLT1 DYNLT5 ECRG4 EEF2 EFNB2 EHD2 EHD3 EI24 EID2B EIF1AY EIF3G EIF4G2 ELF3 EMID1 EMILIN3 EML2 ENO1 ENPP1 ENPP2 ENPP4 EPCAM EPDR1 EPHB1 EPS8L1 EPYC ESYT2 EVL EXOC1 EXOSC2 EZR FAAP100 FAAP20 FABP5 FAM133A FAM135B FAM20C FAM241A FAP FBL FBN1 FBXO17 FBXO2 FBXO25 FBXO9 FBXW7 FFAR2 FGD3 FGD4 FGFR1 FGFR3 FHIT FKBP10 FLRT3 FN1 FOLR1 FOXC1 FRK FRMD8 FSTL3 GABARAPL2 GABRA1 GABRA2 GABRE GAK GAREM2 GAS1 GATA3 GCDH GDE1 GGTA1 GIPC2 GIPR GJC2 GLIPR1 GMCL1 GNB3 GOLGA8A GOLM1 GPAT4 GPNMB GPR107 GPRIN3 GPSM1 GREM2 GRIN2C GSTO2 GTF2F1 GTF3C4 GTF3C5 GUK1 GYG2 H2AJ HAGHL HDDC2 HECA HERC2 HLA-A HLA-B HLA-C HLA-DQB1 HLA-DRB1 HLA-E HLA-F HOMER2 HOXB5 HPCAL4 HPGD HS3ST3A1 HSF1 HSF2 HSPA1A HSPA1B HSPA4L HSPB1 HSPE1 IARS1 IER3 IGF2BP1 IGFBP5 IGSF9 IL15 IL16 IL17RA IL2RG IL5RA ING5 INIP INSIG1 INTS11 ITPRIPL2 JAK3 JMJD7-PLA2G4B JPH1 JUNB JUP KCNMB4 KCNN4 KCTD7 KDM5A KDM5D KIAA1549 KIFC3 KLC4 KLHL23 KLHL8 KMT2B KRT13 KRT15 LAMC2 LAPTM5 LARP7 LCP1 LDHB LDLR LDLRAD3 LDOC1 LGALS3 LGALS9 LGR5 LIMK2 LMNA LMO3 LOXL2 LPCAT1 LPL LRCH3 LRP11 LRRC17 LRRC3 LRRC4B LRRC8B LRRC8C LRRIQ1 LRRK1 LRRN2 LRRN4CL LSG1 LTB4R LTK LY6D MACC1 MAGEA4 MAK MAML2 MANBA MAOB MAP1B MAP2 MAP3K2 MAP3K4 MAP4K4 MAP7D2 MATCAP1 MAVS MBP MCEMP1 MCF2L MDFIC MED29 MELTF MET METTL14 MFHAS1 MFSD12 MGST3 MIA MICAL3 MISP MLLT11 MLXIPL MMP19 MNX1 MOK MOV10 MOXD1 MPC1 MR1 MRC2 MRPL4 MSRB3 MSX2 MT-ND1 MT1E MT1G MTA3 MTCH1 MUC20 MX1 MX2 MXI1 MXRA8 MYBL2 MYH14 MYO10 MYO9B MYOM1 NAAA NAB1 NACAD NAGK NAPB NAPRT NASP NCAM1 NCAPG2 NCBP2 NCKAP5 NCR3LG1 NDRG3 NDRG4 NDUFA1 NDUFAB1 NDUFB2 NDUFS2 NDUFS3 NEB NFATC4 NFIX NFKBIA NIBAN1 NKAPL NLGN4X NLGN4Y NMB NMT2 NOC2L NOL7 NOMO1 NOS1AP NPAS2 NRCAM NRIP3 NRN1 NSMCE1 NSMF NT5E NTAN1 NTRK2 NUCB1 NUDT4 NUDT6 NUP214 OCIAD1 OGT OLFM2 OPA3 OSTM1 P3H3 PABPC4 PALLD PANK2 PAPLN PARN PARVG PCDHA12 PCDHA9 PCMT1 PCSK2 PCSK5 PDCD6 PDLIM1 PDXDC1 PDXK PDZD2 PEBP1 PEG10 PHF19 PHGDH PHLDA2 PIEZO2 PIF1 PIGM PINLYP PKP1 PKP2 PKP3 PLA2G5 PLAC8 PLAC9 PLAUR PLBD1 PLCD3 PLEKHA4 PLEKHB1 PLEKHG2 PLEKHH2 PMP2 PNMA6A PODXL POLE3 POLR1C POLR2E POPDC1 POU3F3 PPIA PPIL1 PPP1R11 PPP1R14C PPP1R18 PPP1R3B PPP2R2B PRAME PRDM13 PRDX1 PRELID1 PRELP PRKCSH PRKCZ PRKX PRLR PRNP PROC PROSER2 PROX1 PRPF4 PRPH PRR13 PRR5L PRSS50 PRX PRXL2A PSIP1 PSMA1 PSMB8 PSMD8 PTH1R PTH2R PTK2 PTMS PTN PTPRB PTPRD PXDC1 PYCR1 PYCR2 PYM1 QTRT1 RAB11FIP4 RAB3B RAB5B RABL6 RAD1 RAET1E RAI14 RAMP1 RAPGEF4 RAPGEF5 RARRES2 REEP2 REX1BD RFLNB RGN RGS11 RGS16 RGS3 RHOBTB3 RIPK4 RIPPLY3 RNASE1 RNASET2 RNF157 RNF215 RNF43 RNF5 RNFT2 ROBO1 RORC RPL12 RPL13A RPL34 RPL35 RPL35A RPL36 RPL37 RPS12 RPS13 RPS3 RRAD RRAS RRN3 RSPH3 RSRP1 RTL10 RUFY3 RUNX1 RXRA RYR2 S100A4 S100A6 S100B S100P S100Z SAGE1 SALL3 SAMD3 SAMD4B SAMD5 SAPCD2 SAV1 SCAI SCARB2 SCCPDH SCD SCEL SCG5 SCIN SCN2A SCRN1 SCUBE1 SEC24D SEC31A SELENOM SELENOW SEMA3C SEMA6C SENP5 SEPTIN11 SEPTIN5 SEPTIN6 SERPINB1 SERPINE1 SEZ6L2 SFI1 SFN SFRP1 SGCD SH3GLB2 SH3PXD2A SHISA2 SIM2 SIRAL1 SLC12A4 SLC22A23 SLC25A5 SLC26A2 SLC27A1 SLC29A1 SLC2A3 SLC2A5 SLC31A1 SLC35A2 SLC35E3 SLC37A2 SLC43A2 SLC49A3 SLC7A11 SLC7A5 SLX9 SMARCD3 SMC1B SMIM10L2A SMIM13 SMIM29 SMO SMOC2 SNAPC4 SNCAIP SNORC SNRNP70 SNRPC SNX3 SORBS2 SORCS3 SOX12 SOX8 SOX9 SPARCL1 SPEF2 SPEG SPINK5 SPNS1 SPOCK2 SPON2 SPOUT1 SPPL2B SRSF1 SSBP4 SSU72 ST6GAL2 ST6GALNAC4 STK11 STK31 STK32B STOM STX17 STX7 STXBP2 SUGP2 SULF2 SULT1A1 SULT1A2 SUPT5H SURF6 SYCP2 SYNGR2 SYNJ2 SYT1 SYTL4 TAP1 TAP2 TARS1 TBC1D10B TBC1D13 TBC1D15 TBCC TBL1X TCF3 TCF7L1 TCP1 TENM3 TF TFPI2 TGFA THBS2 TIMP2 TKT TLE2 TMC6 TMCC2 TMED1 TMEM125 TMEM130 TMEM163 TMEM165 TMEM167A TMEM18 TMEM200A TMEM208 TMEM245 TMEM35A TMEM63B TMEM98 TMEM9B TMPRSS3 TMX4 TNC TNFRSF10B TNFRSF11B TNFRSF21 TNFRSF9 TNFSF10 TNFSF15 TNNT1 TOR4A TP63 TRAF1 TRAM2 TRAPPC11 TRAPPC5 TRDN TRIM35 TRIM38 TRIM58 TRO TSC22D3 TSPAN1 TSPO TTC9 TUBA1A TUBA4A TUBB2A TUSC1 TUT7 TVP23C UBA6 UBE2L6 UBFD1 UBXN2A UGCG UNC13C UNC80 UQCR11 UQCRB UQCRC2 USF1 USP12 USP9Y UTRN UTY VAMP2 VAT1 VAV2 VIPR2 VNN2 VPS16 VTA1 VWCE WBP2 WDR36 WDR86 WFDC1 WFDC2 WNK2 WTIP WWP2 XDH YY1AP1 ZBTB44 ZBTB45 ZBTB7A ZC3H7A ZCCHC7 ZDHHC14 ZDHHC7 ZFYVE21 ZFYVE28 ZNF121 ZNF205 ZNF358 ZNF395 ZNF417 ZNF428 ZNF43 ZNF451 ZNF469 ZNF512 ZNF527 ZNF544 ZNF557 ZNF587 ZNF618 ZNF677 ZNF714 ZNF773 ZNF793 ZNF808 ZNF827 ZNF91 ZSCAN18

Column: DataSheet_3.xlsx-1000_gènes-Unnamed_3
Genes (874): AACS ABCA2 ABHD1 ABI3BP ABTB3 ACAN ACAT2 ACO1 ADAMTS13 ADAMTS16 ADGRA2 ADGRD1 AGPAT1 AGRN AHNAK AHNAK2 AIF1L AK1 AKAP12 AKAP8L ALCAM ALDH1A3 ALPK3 ALX4 ANGPTL4 ANK3 ANXA5 APBA2 APBB1IP APOD ARHGAP18 ARHGAP40 ARHGAP45 ARHGEF10 ARL17B ARL4D ARMC10 ARPC1B ARPC3 ARRDC4 ARSD ARSG ARSJ ARSL ASPH ASRGL1 ASTN1 ATAD3C ATF5 ATL3 ATN1 ATP5F1B ATP5F1D ATP5MC3 ATP6V1B2 ATP8A2 ATPAF2 AVPR1B B3GNT3 B4GALNT1 BAX BAZ2A BCAT1 BCL7C BICRAL BLVRB BNIP3L BRD2 BRD9 BRIX1 BRSK1 BSG BST1 BST2 C1QTNF3 C1R C1S C1orf116 C4orf36 C5AR2 C6orf89 C8orf48 CA3 CACFD1 CACNG6 CACNG8 CACYBP CADPS2 CAMK1D CAP2 CAPG CARM1 CAV2 CBR4 CCDC136 CCDC142 CCDC69 CCDC9B CCND3 CCNF CCNL2 CD44 CD63 CD68 CD70 CD9 CDC50A CDCA7L CDH1 CDK5RAP2 CELF5 CENPS CEP104 CEP295 CFB CFLAR CGREF1 CHD6 CHRM2 CHST12 CHSY1 CIMIP2C CITED4 CKB CLDN19 CLEC11A CLIC2 CLIP4 CLN8 CLU CMIP CMTM7 CMYA5 CNOT7 CNTNAP2 COBL COL11A1 COL11A2 COL12A1 COL17A1 COL27A1 COL5A2 COL6A1 COL7A1 COL8A1 COL9A1 COPS7A COQ4 COQ8B CORO2A COX17 COX6C COX7A2 COX7C COXFA4L3 CPVL CREB3L4 CRLF1 CRYBB2 CSPG4 CSTB CTDSPL CTNNAL1 CTSL CTTN CTU1 CUTA CXCL14 CYP1B1 CYP27C1 CYSTM1 DAPP1 DCBLD1 DCLK2 DCTN5 DDR1 DDRGK1 DDX3Y DHCR24 DHCR7 DHRS1 DHRS2 DHRS3 DISP1 DKK3 DLL3 DMKN DNAH9 DNMT1 DOC2B DOCK5 DPF1 DPP6 DPP7 DRC11 DSC2 DSC3 DSP DST DTNBP1 DTWD1 DTX1 DUOX1 DUOXA1 DUSP26 DYNC2I1 DYNLT1 DYNLT5 ECRG4 EEF2 EFNB2 EHD2 EHD3 EI24 EID2B EIF1AY EIF3G EIF4G2 ELF3 EMID1 EMILIN3 EML2 ENO1 ENPP1 ENPP2 ENPP4 EPCAM EPDR1 EPHB1 EPS8L1 EPYC ESYT2 EVL EXOC1 EXOSC2 EZR FAAP100 FAAP20 FABP5 FAM133A FAM135B FAM20C FAM241A FAP FBL FBN1 FBXO17 FBXO2 FBXO25 FBXO9 FBXW7 FFAR2 FGD3 FGD4 FGFR1 FGFR3 FHIT FKBP10 FLRT3 FN1 FOLR1 FOXC1 FRK FRMD8 FSTL3 GABARAPL2 GABRA1 GABRA2 GABRE GAK GAREM2 GAS1 GATA3 GCDH GDE1 GIPC2 GIPR GJC2 GLIPR1 GMCL1 GNB3 GOLGA8A GOLM1 GPAT4 GPNMB GPR107 GPRIN3 GPSM1 GREM2 GRIN2C GSTO2 GTF2F1 GTF3C4 GTF3C5 GUK1 GYG2 H2AJ HAGHL HDDC2 HECA HERC2 HLA-A HLA-B HLA-C HLA-DQB1 HLA-DRB1 HLA-E HLA-F HOMER2 HOXB5 HPCAL4 HPGD HS3ST3A1 HSF1 HSF2 HSPA1A HSPA1B HSPA4L HSPB1 HSPE1 IARS1 IER3 IGF2BP1 IGFBP5 IGSF9 IL15 IL16 IL17RA IL2RG IL5RA ING5 INIP INSIG1 INTS11 ITPRIPL2 JAK3 JMJD7-PLA2G4B JPH1 JUNB JUP KCNMB4 KCNN4 KCTD7 KDM5A KDM5D KIAA1549 KIFC3 KLC4 KLHL23 KLHL8 KMT2B KRT13 KRT15 LAMC2 LAPTM5 LARP7 LCP1 LDHB LDLR LDLRAD3 LDOC1 LGALS3 LGALS9 LGR5 LIMK2 LMNA LMO3 LOXL2 LPCAT1 LPL LRCH3 LRP11 LRRC17 LRRC3 LRRC4B LRRC8B LRRC8C LRRIQ1 LRRK1 LRRN2 LRRN4CL LSG1 LTB4R LTK LY6D MACC1 MAGEA4 MAK MAML2 MANBA MAOB MAP1B MAP2 MAP3K2 MAP3K4 MAP4K4 MAP7D2 MATCAP1 MAVS MBP MCEMP1 MCF2L MDFIC MED29 MELTF MET METTL14 MFHAS1 MFSD12 MGST3 MIA MICAL3 MISP MLLT11 MLXIPL MMP19 MNX1 MOK MOV10 MOXD1 MPC1 MR1 MRC2 MRPL4 MSRB3 MSX2 MT-ND1 MT1E MT1G MTA3 MTCH1 MUC20 MX1 MX2 MXI1 MXRA8 MYBL2 MYH14 MYO10 MYO9B MYOM1 NAAA NAB1 NACAD NAGK NAPB NAPRT NASP NCAM1 NCAPG2 NCBP2 NCKAP5 NCR3LG1 NDRG3 NDRG4 NDUFA1 NDUFAB1 NDUFB2 NDUFS2 NDUFS3 NEB NFATC4 NFIX NFKBIA NIBAN1 NKAPL NLGN4X NLGN4Y NMB NMT2 NOC2L NOL7 NOMO1 NOS1AP NPAS2 NRCAM NRIP3 NRN1 NSMCE1 NSMF NT5E NTAN1 NTRK2 NUCB1 NUDT4 NUDT6 NUP214 OCIAD1 OGT OLFM2 OPA3 OSTM1 P3H3 PABPC4 PALLD PANK2 PAPLN PARN PARVG PCDHA12 PCDHA9 PCMT1 PCSK2 PCSK5 PDCD6 PDLIM1 PDXDC1 PDXK PDZD2 PEBP1 PEG10 PHF19 PHGDH PHLDA2 PIEZO2 PIF1 PIGM PINLYP PKP1 PKP2 PKP3 PLA2G5 PLAC8 PLAC9 PLAUR PLBD1 PLCD3 PLEKHA4 PLEKHB1 PLEKHG2 PLEKHH2 PMP2 PNMA6A PODXL POLE3 POLR1C POLR2E POPDC1 POU3F3 PPIA PPIL1 PPP1R11 PPP1R14C PPP1R18 PPP1R3B PPP2R2B PRAME PRDM13 PRDX1 PRELID1 PRELP PRKCSH PRKCZ PRKX PRLR PRNP PROC PROSER2 PROX1 PRPF4 PRPH PRR13 PRR5L PRSS50 PRX PRXL2A PSIP1 PSMA1 PSMB8 PSMD8 PTH1R PTH2R PTK2 PTMS PTN PTPRB PTPRD PXDC1 PYCR1 PYCR2 PYM1 QTRT1 RAB11FIP4 RAB3B RAB5B RABL6 RAD1 RAET1E RAI14 RAMP1 RAPGEF4 RAPGEF5 RARRES2 REEP2 REX1BD RFLNB RGN RGS11 RGS16 RGS3 RHOBTB3 RIPK4 RIPPLY3 RNASE1 RNASET2 RNF157 RNF215 RNF43 RNF5 RNFT2 ROBO1 RORC RPL12 RPL13A RPL34 RPL35 RPL35A RPL36 RPL37 RPS12 RPS13 RPS3 RRAD RRAS RRN3 RSPH3 RSRP1 RTL10 RUFY3 RUNX1 RXRA RYR2 S100A4 S100A6 S100B S100P S100Z SAGE1 SALL3 SAMD3 SAMD4B SAMD5 SAPCD2 SAV1 SCAI SCARB2 SCCPDH SCD SCEL SCG5 SCIN SCN2A SCRN1 SCUBE1 SEC24D SEC31A SELENOM SELENOW SEMA3C SEMA6C SENP5 SEPTIN11 SEPTIN5 SEPTIN6 SERPINB1 SERPINE1 SEZ6L2 SFI1 SFN SFRP1 SGCD SH3GLB2 SH3PXD2A SHISA2 SIM2 SIRAL1 SLC12A4 SLC22A23 SLC25A5 SLC26A2 SLC27A1 SLC29A1 SLC2A3 SLC2A5 SLC31A1 SLC35A2 SLC35E3 SLC37A2 SLC43A2 SLC49A3 SLC7A11 SLC7A5 SLX9 SMARCD3 SMC1B SMIM10L2A SMIM13 SMIM29 SMO SMOC2 SNAPC4 SNCAIP SNORC SNRNP70 SNRPC SNX3 SORBS2 SORCS3 SOX12 SOX8 SOX9 SPARCL1 SPEF2 SPEG SPINK5 SPNS1 SPOCK2 SPON2 SPOUT1 SPPL2B SRSF1 SSBP4 SSU72 ST6GAL2 ST6GALNAC4 STK11 STK31 STK32B STOM STX17 STX7 STXBP2 SUGP2 SULF2 SULT1A1 SULT1A2 SUPT5H SURF6 SYCP2 SYNGR2 SYNJ2 SYT1 SYTL4 TAP1 TAP2 TARS1 TBC1D10B TBC1D13 TBC1D15 TBCC TBL1X TCF3 TCF7L1 TCP1 TENM3 TF TFPI2 TGFA THBS2 TIMP2 TKT TLE2 TMC6 TMCC2 TMED1 TMEM125 TMEM130 TMEM163 TMEM165 TMEM167A TMEM18 TMEM200A TMEM208 TMEM245 TMEM35A TMEM63B TMEM98 TMEM9B TMPRSS3 TMX4 TNC TNFRSF10B TNFRSF11B TNFRSF21 TNFRSF9 TNFSF10 TNFSF15 TNNT1 TOR4A TP63 TRAF1 TRAM2 TRAPPC11 TRAPPC5 TRDN TRIM35 TRIM38 TRIM58 TRO TSC22D3 TSPAN1 TSPO TTC9 TUBA1A TUBA4A TUBB2A TUSC1 TUT7 TVP23C UBA6 UBE2L6 UBFD1 UBXN2A UGCG UNC13C UNC80 UQCR11 UQCRB UQCRC2 USF1 USP12 USP9Y UTRN UTY VAMP2 VAT1 VAV2 VIPR2 VNN2 VPS16 VTA1 VWCE WBP2 WDR36 WDR86 WFDC1 WFDC2 WNK2 WTIP WWP2 XDH YY1AP1 ZBTB44 ZBTB45 ZBTB7A ZC3H7A ZCCHC7 ZDHHC14 ZDHHC7 ZFYVE21 ZFYVE28 ZNF121 ZNF205 ZNF358 ZNF395 ZNF417 ZNF428 ZNF43 ZNF451 ZNF469 ZNF512 ZNF527 ZNF544 ZNF557 ZNF587 ZNF618 ZNF677 ZNF714 ZNF773 ZNF793 ZNF808 ZNF827 ZNF91 ZSCAN18
